Source: Rummagene, which extracts columns of genes from supplementary tables. Genes are given as human symbols even where the study used another organism, and not in the table's order.

Genes (19): ATP7A, ATP7B, CDKN2A, DBT, DLAT, DLD, DLST, FDX1, GCSH, GLS, LIAS, LIPT1, LIPT2, MTF1, NFE2L2, NLRP3, PDHA1, PDHB, SLC31A1
Column: Table_1.docx-0-Gene_Symbol
Caption: of 406 patients. Twenty cuproptosis-related genes were collected from the former literature (9, 10; **Table S1**)  Click here for additional data file

Genes (688): A2M, AACS, ABCA1, ABCA8, ABCA9, ABHD13, ABI3, ABI3BP, ACKR1, ACP4, ACSM5, ACVRL1, ADA2, ADAMTS1, ADAMTS3, ADAMTSL1, ADAP2, ADCY1, ADCY10, ADCY2, ADH1B, ADORA3, AEBP1, AHI1, AHSG, AIF1, AIRE, AKAP11, ALDH1A3, ALDH5A1, ALG11, ALG5, ALOX5AP, ANKH, ANKRD10, AOAH, AP3B2, APH1B, APOA1, APOA2, APOB, APOBEC3H, APOC2, APOC3, ARFGEF3, ARGLU1, ARHGAP25, ARHGAP30, ARHGAP9, ARHGDIB, ARHGEF15, ARHGEF7, ARID3A, ARID5A, ARMCX3, ARSB, ASAP1, ASCL1, ASGR1, ASPA, ASXL1, ASXL3, ATP13A3, ATP6V0A2, ATP6V1B1, ATP6V1C1, ATP8B4, ATXN2, BAALC, BAZ2B, BCL9, BCORL1, BEST3, BGN, BHMT, BICC1, BIN2, BMF, BOC, BORA, BTBD3, C11orf16, C12orf56, C19orf84, C1QA, C1QB, C1QC, C1QTNF2, C1R, C1S, C1orf162, C1orf54, C3AR1, C5AR1, C5AR2, C7, C8orf48, C9, CA5A, CAMKV, CASP8AP2, CASS4, CBFA2T2, CCDC169, CCDC187, CCIN, CCNA1, CCR1, CD14, CD163, CD1C, CD200, CD300A, CD300C, CD300LB, CD300LF, CD34, CD36, CD4, CD52, CD53, CD83, CD84, CD86, CDADC1, CDH11, CDH9, CDK15, CERS4, CFHR1, CFHR4, CFHR5, CFI, CH25H, CHD6, CHRDL1, CHRNA6, CKAP2, CLEC10A, CLEC11A, CLEC4A, CLEC7A, CLEC9A, CLNK, CMTM3, CNKSR3, CNRIP1, COBL, COG3, COG6, COL15A1, COL3A1, COL6A3, COL8A1, CPA3, CPAP, CPB2, CPN2, CPNE3, CPXM1, CREBL2, CREM, CRHBP, CSGALNACT2, CTSK, CXCR4, CYBB, CYBRD1, CYP2B6, CYSLTR1, CYTH4, DAB2, DACT1, DCAF13, DCN, DGKH, DHH, DIO1, DIO2, DIPK1B, DIPK2B, DIS3, DKK1, DLL3, DMGDH, DNAH5, DNAJC3, DNAJC5B, DNMT1, DNMT3A, DNMT3B, DOCK10, DOCK2, DOK2, DOK5, DPF1, DROSHA, DSE, EFR3B, ELF1, ELMO2, ELOVL2, ENG, ENTPD1, EPB41, EPB41L5, ERG, ETV1, EVI2A, EXOSC8, F13A1, F2R, F7, FADS1, FAM110D, FAM124B, FAM13C, FAM78A, FAP, FARP1, FASTKD3, FBLN1, FBN1, FCER1A, FCER1G, FCGR2A, FCGR3A, FGD2, FGF17, FGR, FKBP7, FMNL1, FMNL3, FMO1, FNDC3A, FOLR2, FOXA2, FOXJ3, FPR3, FRAS1, FSTL1, FZD4, GAL3ST4, GCSAML, GCSH, GDAP1, GDF11, GFRA2, GGT5, GGTA1, GHR, GIMAP4, GIT2, GJA4, GLI1, GLS, GM2A, GMFG, GNAI2, GNG4, GNGT2, GNRH2, GOPC, GPALPP1, GPATCH2L, GPNMB, GPR132, GPR137C, GPR141, GPR173, GPR180, GPR34, GPR65, GPR68, GPSM3, GPX8, GRIN2C, GRM4, GTF2A1, GXYLT1, GXYLT2, GYPC, HAL, HAMP, HAVCR2, HCK, HCLS1, HEG1, HELZ, HEYL, HGF, HLA-DPB1, HLX, HMCN1, HNRNPA1L2, HOOK1, HOXC13, HOXD12, HOXD3, HP, HPX, HSPA12B, HSPH1, HTR7, IGF2BP1, IGFBP7, IL1R1, INHBE, INTS6, IPO5, IRAK4, IRGQ, ISLR, ITGA4, ITGAX, ITGB2, ITGBL1, ITIH2, JAM2, KBTBD6, KBTBD7, KCNMB2, KIAA0586, KIAA1586, KIF1A, KIRREL1, KLRG1, KNG1, KRTAP2-3, KSR2, L3MBTL1, LAIR1, LAPTM5, LAT2, LBX2, LCP2, LDLRAD3, LGALS8, LGMN, LHFPL2, LHFPL5, LHX5, LIG4, LILRA5, LILRA6, LILRB1, LILRB2, LILRB3, LILRB4, LILRB5, LIPA, LIPC, LMBRD2, LNPK, LNX2, LOXHD1, LPAR1, LPGAT1, LRFN2, LRFN5, LRRC18, LRRC25, LRRC32, LRRC34, LRRC43, LRRN4CL, LST1, LTBP2, LTC4S, LTN1, LUM, LY86, LY96, LYVE1, LZTS1, MADD, MAF, MAFB, MAL2, MAMSTR, MAP10, MAPK10, MARCHF1, MARCHF2, MARCHF6, MARCHF7, MAST1, MED23, MED4, MFAP5, MGA, MILR1, MMP19, MNDA, MOCS3, MORN3, MRC2, MS4A14, MS4A2, MS4A4A, MS4A6A, MS4A7, MSC, MSN, MSR1, MST1, MTARC1, MTMR6, MTMR7, MTRF1, MTUS2, MYBPHL, MYL3, MYO1F, MYOM3, MZT1, N4BP2L2, NAA16, NAGK, NAIP, NAPB, NAV3, NCKAP1L, NCOA5, NDN, NDST4, NES, NEURL2, NFAM1, NFILZ, NGB, NHLRC3, NIPBL, NLRC4, NLRP3, NOX4, NPC2, NPM2, NPR1, NRP1, NSMCE2, NUP58, ODAD4, OGN, OLFML2B, OLR1, OPCML, OR51E1, OSBP2, OTOA, OTOF, OTULIN, P2RX7, P2RY12, PAH, PAN3, PARVG, PAXBP1, PCDHGA12, PCOLCE, PCSK2, PDE1A, PDE4B, PDGFRB, PDS5B, PEA15, PEAK3, PECAM1, PGM3, PHF21B, PHF8, PHLDB1, PIBF1, PIK3R5, PIK3R6, PIKFYVE, PILRA, PIP4K2A, PLAC9, PLAGL2, PLCB2, PLEKHG4B, PLEKHO2, PLPPR4, PLXDC1, PLXDC2, PLXNC1, POFUT1, POU3F2, PPFIA2, PPP1R18, PPP4R3C, PRAM1, PRAME, PRDM10, PRDM15, PREX1, PRND, PROC, PROSER1, PRR36, PRRX1, PTGIR, PTGIS, PUS7L, RAB31, RAB33A, RAB39A, RAB8B, RANBP2, RAP2A, RAPGEF4, RAPSN, RASGRF2, RBP2, RBP4, RCBTB1, RCOR2, RCOR3, RECK, RFC3, RFTN2, RFX4, RFXAP, RGN, RGS1, RGS17, RGS18, RICTOR, RMDN1, RNASE6, RNASEH2B, RNF130, RO60, RORB, S100Z, SALL4, SAMD12, SAMSN1, SBK1, SCIMP, SCN3A, SCN4B, SCN8A, SDS, SELPLG, SEPTIN4, SETDB2, SFMBT2, SFRP1, SFRP4, SH2B3, SH2D3C, SIGLEC1, SIGLEC14, SIGLEC6, SIGLEC7, SIGLEC9, SIRPB2, SKOR1, SLAMF8, SLC16A10, SLC22A16, SLC22A9, SLC23A3, SLC24A3, SLC25A32, SLC2A3, SLC33A1, SLC36A4, SLC38A4, SLC7A1, SLC8A3, SLC9A9, SLCO1C1, SLCO2B1, SLITRK6, SNX20, SOCS4, SPARC, SPATA25, SPATA9, SPI1, SPIN4, SPON1, SRPX, SRPX2, SSC4D, ST8SIA4, STAB1, STARD8, STXBP5L, SUCLA2, SUCO, SUGT1, SUPT20H, SYNDIG1, TAF2, TAS2R10, TCEAL7, TCF21, TCF23, TCF4, TDG, TDRD3, TGDS, TGFB1, TGFB3, THBS1, THBS4, THEMIS2, THY1, TIGD3, TIMP1, TIPE2, TLL1, TLR4, TLR7, TM6SF1, TM9SF2, TMEM119, TMEM121B, TMEM169, TMEM204, TMEM255A, TMEM260, TMEM263, TMEM52B, TMEM63C, TMEM65, TMEM86A, TMIGD3, TNFSF12, TNFSF8, TNXB, TPP2, TREM2, TRIM13, TRPM8, TTC21B, TTR, TVP23A, TWIST2, TXNDC16, TYROBP, UFM1, UGGT2, UNC13A, UNC79, USHBP1, USP30, USP37, USPL1, VASH1, VASH2, VCAN, VEGFC, VIL1, VIM, VN1R1, VPS13A, VPS36, VTA1, VWA8, WASHC5, WIPF1, WWP1, ZACN, ZBTB41, ZC3H13, ZFTA, ZKSCAN4, ZMYM2, ZNF12, ZNF121, ZNF266, ZNF280A, ZNF322, ZNF451, ZNF480, ZNF490, ZNF563, ZNF736, ZNF776, ZNF780A, ZNF780B, ZNF841, ZZZ3
Column: Table_3.xlsx-Table_S3-Gene
Caption: Click here for additional data file

Paper: PMC9465020
